Source: Rummagene, which extracts columns of genes from supplementary tables. Genes are given as human symbols even where the study used another organism, and not in the table's order.

Genes (7): MICA ULBP3 CD48 MICB ULBP1 HLA-F ULBP2
Column: den223.nxml--Antigen
Caption: to 97% nucleotide sequence identity. The primers and reaction conditions are detailed in Table **II**  Primers and PCR conditions for gene expression analysisULBP1ULBP2ULBP3ULBP4RAET1GRAET1LMICAMICBHLA-GHLA-FGAPDH

Genes (11): GAPDH ULBP1 MICB RAET1E RAET1G ULBP3 HLA-G RAET1L MICA HLA-F ULBP2
Column: den223.nxml--Target_transcript

Paper: PMC2569846
